Paper: PMC6597259
Gene lists read by software from the paper's tables and supplementary files (Rummagene). Names were converted to human gene symbols, whatever the organism studied; row order is not kept.

Column: v1.xml-Table_1-Unnamed_0
Genes (8): CTCF, GADD45B, MBD1, MBD3, MBD4, MBD5, MECP2, TET2
